Paper: PMC10532607
Source: Rummagene, which extracts columns of genes from supplementary tables. Genes are given as human symbols even where the study used another organism, and not in the table's order.

Column: jpm-13-01400.nxml--Gene_Symbol
Caption: patterns, including cup area, cup volume, cup depth, disc area, and cup-to-disc (CD) ratio (**Table 6**)  The complement proteins correlated with HRT parametersCorr. Coeff. (R)CFIVTNCLUC3CFHCFHR1C4BC2F2C5C8B
Genes (11): C3, C5, CFI, CFH, CLU, C4B, CFHR1, F2, VTN, C2, C8B
